Paper: PMC5894511
Source: Rummagene, which extracts columns of genes from supplementary tables. Genes are given as human symbols even where the study used another organism, and not in the table's order.

Column: v1.xml-Table_1-Genes
Genes (5): PRKAG2, FXN, LAMP2, GLA, TTR
